Paper: PMC4729592
Source: Rummagene, which extracts columns of genes from supplementary tables. Genes are given as human symbols even where the study used another organism, and not in the table's order.

Column: v1.xml-Table_1-Gene
Genes (21): SOX2, TNFSF10, NDUFB5, NAALADL2, SMC4, MRPL47, PIK3CA, EIF5A2, GOLIM4, PLD1, PDCD10, ACTL6A, ECT2, USP13, TBL1XR1, DNAJC19, GNB4, DCUN1D1, PRKCI, SEC62, SKIL
